Paper: PMC9523396
Gene lists read by software from the paper's tables and supplementary files (Rummagene). Names were converted to human gene symbols, whatever the organism studied; row order is not kept.

Column: mmc1.docx-1-Human_Gene
Caption: Multimedia component 1
Genes (5): CDK7 RPL4 TLR4 CASP3 ECM1
